Paper: PMC8809511
Gene lists read by software from the paper's tables and supplementary files (Rummagene). Names were converted to human gene symbols, whatever the organism studied; row order is not kept.

Column: NIHMS1717490-supplement-Supplemental_tables_1-12.xlsx-T1_GBM_survival-Supplemental_table_1_summary_of_PUS_and_GBM_patient_survival_correlation; NIHMS1717490-supplement-Supplemental_tables_1-12.xlsx-T2_PUS_expression-Supplemental_table_2_summary_of_PUS_expression_in_nontumor_and_GBM_patient
Caption: database, p= 0.0345 in the REMBRANDT database, and p= 0.0161 in the Gravendeel dataset (**Supplemental table 1**)
Genes (13): DKC1 PUS1 PUS10 PUS3 PUS7 PUS7L PUSL1 RPUSD1 RPUSD2 RPUSD3 RPUSD4 TRUB1 TRUB2

Column: NIHMS1717490-supplement-Supplemental_tables_1-12.xlsx-T9-1_mRNA_PseudoU_sites-Unnamed_2
Caption: database, p= 0.0345 in the REMBRANDT database, and p= 0.0161 in the Gravendeel dataset (**Supplemental table 1**)
Genes (110): ABI2 ACER3 AK2 ALG11 AP2A1 ARHGAP45 BOLA2 BOLA2B BORCS5 BROX BRWD3 BZW1 C4B CALU CCDC30 CD9 CFLAR CKAP5 CNN2 COL5A1 CYP4F3 DHCR24 DHX15 DNMT3A DUSP18 EFEMP2 EI24 EIF3A EIF4EBP2 EPHA6 ERH EXOG FAM168B GABPB2 GAREM2 GDPD1 HCFC1 HK2 HSPD1 IDI1 IGF2 INTS1 IRF1 ITFG1 JUND KDELR2 KLLN KLRD1 LAMC3 LIMS1 LSM14A LTAP1 MEIS3 MGAT4B MYO9B NAP1L1 NDUFV3 NGRN NHP2 NIBAN2 NOMO2 NOMO3 NUCKS1 OBSL1 PACS2 PARP1 PLEKHA2 POGK POU3F3 PPP1CB PRMT2 PRR13 PRRG3 PRXL2C RABGAP1 RBM39 RHBDD2 RPL28 RRM2 RUBCN SEMA5A SET SF3B3 SLC25A33 SLC2A1 SOX4 SOX9 SPPL2A ST13 SULT2A1 TARDBP TIMP2 TMED2 TMED4 TMEM8B TMEM97 TNRC18 TOP2A TOP3A TTYH3 UBA52 USF1 WBP1 WDR74 ZFP14 ZNF142 ZNF506 ZNF687 ZNF69 ZNF772

Column: NIHMS1717490-supplement-Supplemental_tables_1-12.xlsx-T9-2_mRNA_PUS7_dependent_site-Unnamed_2; NIHMS1717490-supplement-Supplemental_tables_1-12.xlsx-T9-4_Expres_for_mRNA_PUS7_depen-Supplemental_table_9_pseudouridine_sites_in_mRNA
Caption: database, p= 0.0345 in the REMBRANDT database, and p= 0.0161 in the Gravendeel dataset (**Supplemental table 1**)
Genes (10): CD9 EIF4EBP2 EPHA6 OBSL1 RHBDD2 SEMA5A SOX9 ST13 TARDBP USF1

Column: NIHMS1717490-supplement-Supplemental_tables_1-12.xlsx-T9-5_DE_genes_from_RNA-seq-Supplemental_table_9_pseudouridine_sites_in_mRNA
Caption: database, p= 0.0345 in the REMBRANDT database, and p= 0.0161 in the Gravendeel dataset (**Supplemental table 1**)
Genes (80): BATF2 BCL2A1 C3 CCL2 CCL20 CD274 CD83 CDC42EP5 CFI CHAC1 CLCF1 CNR1 COL22A1 CSF2 CSF3 CTSS CXCL10 CXCL11 CXCL2 CXCL8 DDX60L DNER EBI3 EGR2 FOSL2 GBP1 GCH1 GCNT4 GJB2 GUCY1A1 HELZ2 HERC5 HLA-E HLA-F IER3 IFI27 IL1A IL1B IL32 IL4I1 IL6 KRT75 LAMP3 LY6E LYN MAP3K8 MMP7 MX1 MX2 NAMPT NCOA7 NT5E OASL PARP10 PARP12 PLA2G2A PLEK PLSCR1 PNPT1 RCAN1 RDH10 RELB RND3 RTP4 SGPP2 SLC6A9 SORBS1 SP100 TC2N TDRD7 TGM2 THEMIS2 TNFAIP2 TNFAIP6 TREM1 TYMP VCAM1 VSIG10L WARS1 WTAP

Column: NIHMS1717490-supplement-Supplemental_tables_1-12.xlsx-T9-5_DE_genes_from_RNA-seq-Unnamed_2
Caption: database, p= 0.0345 in the REMBRANDT database, and p= 0.0161 in the Gravendeel dataset (**Supplemental table 1**)
Genes (78): ACKR3 ADRA1D APOL2 BATF3 BCO1 BIRC3 BST2 C1R C1S CA13 CD44 CD82 CHI3L1 CHRNE CLDN11 CMPK2 COL20A1 CSPG5 DHX58 EDN3 EPSTI1 ETV7 FBLN5 FOXL2 GABRD GABRQ GARIN5A GBP2 HAS2 HAS3 ICOSLG IFIT1 IFITM1 IL1R1 INSYN1 ISG15 ITGA5 JPH1 LIF LYPD1 MFSD2A MT1M NFKB1 NFKB2 NFKBIZ NNMT OAS3 OPTN PML RGCC RIGI RNF19A RSAD2 S100A3 SAMD9 SAMD9L SAMHD1 SECTM1 SERPING1 SFRP4 SGK1 SLC2A6 SLC39A8 SLPI SOD2 SPOCD1 SRGN TAP1 TCIM TFPI2 THBS1 TIMP4 TMEM140 TNFAIP3 TRAF1 USP18 XAF1 ZC3H12A

Column: NIHMS1717490-supplement-Supplemental_tables_1-12.xlsx-T9-5_DE_genes_from_RNA-seq-Unnamed_4
Caption: database, p= 0.0345 in the REMBRANDT database, and p= 0.0161 in the Gravendeel dataset (**Supplemental table 1**)
Genes (52): ADARB2 APOL6 ARID5B C11orf96 CCL5 CCN1 CCN4 CHI3L2 CHRDL1 FN1 GAL GBP3 H2BC11 H3C10 HERC6 ICAM1 IFI35 IFI44 IFI44L IFI6 IFIH1 IFIT2 IFIT3 IFIT5 IRF7 KIAA0040 MGLL MSMP NCOR2 NMI NPR1 OAS1 OAS2 PAPPA2 PARP14 PDGFRL PDHA2 PI3 PSMB10 RAPGEF5 RTN4RL2 SERPINB8 SERPINE2 SHFL SLC13A3 STAP2 SYTL5 TAGLN3 TLR3 TNFAIP8 TRIM21 TRIM22

Column: NIHMS1717490-supplement-Supplemental_tables_1-12.xlsx-T10-1_Arg-CGG-Supplemental_table_10_codon_usage_analysis
Caption: database, p= 0.0345 in the REMBRANDT database, and p= 0.0161 in the Gravendeel dataset (**Supplemental table 1**)
Genes (185): AARS1 ABCB8 ACADM ACSF3 ACTL6A AFAP1 AGPAT4 AKAP12 ANGPTL4 ANXA1 ANXA2 APRT ARFGAP1 ARHGEF10 ARPP19 ASRGL1 ATP6V0D1 BANF1 BCAN BDH1 BDH2 BET1 BPTF C2orf69 CC2D1B CCDC91 CDK5RAP2 CDKN2C CENPV CNRIP1 COG7 CPNE3 CPQ CRABP2 CSRP2 CWF19L2 DDA1 DDX5 DENR DFFA DMAC2L DNAJA1 DNAJC3 EEF1D EIF2AK3 EIF4G1 EIF5B ELP2 EMC8 ENGASE ENO1 ENO2 ERMP1 EXOG FADS3 FAM76B FAT3 FBXO2 FLAD1 FLNB FLVCR1 FNDC3A GBA2 GCSH GINS2 GLUD1 GNA13 GOLGA5 GON4L GPRASP2 GPS2 GSN HAGHL HARS1 HELLS HMBOX1 HOOK2 HSDL2 IGFBP3 IGFBP5 INTS14 INTS8 ISOC2 KIF15 KPNA1 KRI1 LGALS1 LGALS3 LIMA1 LOXL2 LOXL3 MGST3 MIB1 MPI MRPL40 MRPS17 MTHFD1 MTR MTRES1 MYG1 NAMPT NCAPG2 NCBP3 NCKIPSD NDRG1 NDUFS6 NDUFS8 NEDD4 NFKBIB NIPSNAP1 NOL3 NRM NT5C3A NUP98 OPA1 P4HA1 P4HTM PCDHGC3 PCK2 PDP1 PFKP PGAM1 PHPT1 PLOD2 PLS1 PMP2 PPFIBP1 PPP1R12B PPP2R5D PPP6R1 PRKAR1B PRKCB PSMB4 PTPRZ1 PUS7 PYGL RASA3 RC3H2 RCC1L RFT1 RFXANK RPL18 RSU1 RTN4 RUFY3 RWDD1 SARS2 SFT2D3 SH3BP4 SH3GLB1 SIRT6 SLC30A1 SMARCA2 SMC4 SMN1 SSBP2 STAT1 STK11IP STOML2 SYNE2 TEX264 TIMELESS TMEM230 TMT1B TOR1AIP1 TOR1AIP2 TPD52 TST TTC38 TXNDC12 TXNDC9 TYK2 UBAC2 UBE2I UBE2L6 UBE2Z UBR2 USP36 VPS37A WDR5 ZBTB47 ZEB2 ZNF326 ZNF460 ZNF644

Column: NIHMS1717490-supplement-Supplemental_tables_1-12.xlsx-T10-2_Arg-CGG-increased-Supplemental_table_10_codon_usage_analysis
Caption: database, p= 0.0345 in the REMBRANDT database, and p= 0.0161 in the Gravendeel dataset (**Supplemental table 1**)
Genes (32): ABCB8 BANF1 CC2D1B CENPV EEF1D ENGASE GNA13 GSN HAGHL HOOK2 ISOC2 KRI1 MYG1 NDUFS6 NDUFS8 NIPSNAP1 NRM PCK2 PPP1R12B PRKAR1B RPL18 SARS2 SFT2D3 SIRT6 STK11IP STOML2 TEX264 TIMELESS TOR1AIP1 TST TYK2 UBE2L6

Column: NIHMS1717490-supplement-Supplemental_tables_1-12.xlsx-T10-5_DE_Genes_from_TMT_analy-Supplemental_table_10_codon_usage_analysis
Caption: database, p= 0.0345 in the REMBRANDT database, and p= 0.0161 in the Gravendeel dataset (**Supplemental table 1**)
Genes (90): ABCB8 ACSF3 AFAP1 AKAP12 ANXA1 ARHGEF10 ARPP19 ASRGL1 BCAN BDH2 CDK5RAP2 CRABP2 CSRP2 DDA1 DDX5 DMAC2L ENO1 ERMP1 EXOG FADS3 FAM76B FBXO2 FLVCR1 FNDC3A GBA2 GCSH GLUD1 GOLGA5 GSN HMBOX1 HOOK2 INTS8 ISOC2 KPNA1 LGALS1 LGALS3 LOXL2 MGST3 MIB1 MRPS17 MTRES1 NAMPT NCBP3 NEDD4 NFKBIB NIPSNAP1 NOL3 NRM P4HA1 P4HTM PCDHGC3 PCK2 PDP1 PFKP PGAM1 PLOD2 PLS1 PMP2 PPP6R1 PRKAR1B PRKCB PSMB4 PTPRZ1 PYGL RCC1L RFT1 RTF2 SARS2 SFT2D3 SH3GLB1 SIRT6 SMARCA2 SSBP2 STK11IP STOML2 TEX264 TIMELESS TMEM230 TMT1B TPD52 TST TXNDC12 TXNDC9 TYK2 UBAC2 UBE2I VPS37A ZBTB47 ZEB2 ZNF460

Column: NIHMS1717490-supplement-Supplemental_tables_1-12.xlsx-T10-5_DE_Genes_from_TMT_analy-Unnamed_2
Caption: database, p= 0.0345 in the REMBRANDT database, and p= 0.0161 in the Gravendeel dataset (**Supplemental table 1**)
Genes (56): ACTL6A AGPAT4 ANGPTL4 ARFGAP1 ATP6V0D1 BDH1 BET1 BPTF C2orf69 CC2D1B CENPV CIP2A COG7 DNAJA1 EEF1D EIF2AK3 EIF4G1 EIF5B ENGASE ENO2 FLAD1 GNA13 GPRASP2 GPS2 HELLS HSDL2 IGFBP3 IGFBP5 INTS14 KRI1 MTR NCAPG2 NDRG1 P4HA1 PPFIBP1 PPP1R12B PPP2R5D PUS7 RASA3 RC3H2 RFXANK RTN4 RUFY3 RWDD1 SH3BP4 SLC30A1 SMC4 SMN1 STAT1 SYNE2 TOR1AIP1 TOR1AIP2 UBE2L6 UBR2 ZNF326 ZNF644

Column: NIHMS1717490-supplement-Supplemental_tables_1-12.xlsx-T10-5_DE_Genes_from_TMT_analy-Unnamed_4
Caption: database, p= 0.0345 in the REMBRANDT database, and p= 0.0161 in the Gravendeel dataset (**Supplemental table 1**)
Genes (42): AARS1 ACADM ANXA2 APRT BANF1 CCDC91 CDKN2C CNRIP1 CPNE3 CPQ CWF19L2 DENR DFFA DNAJC3 ELP2 EMC8 FAT3 FLNB GINS2 GON4L HAGHL HARS1 KIF15 LIMA1 LOXL3 MPI MRPL40 MTHFD1 MYG1 NCKIPSD NDUFS6 NDUFS8 NT5C3A NUP98 OPA1 PHPT1 RPL18 RSU1 TTC38 UBE2Z USP36 WDR5
